Source: Rummagene, which extracts columns of genes from supplementary tables. Genes are given as human symbols even where the study used another organism, and not in the table's order.

Genes (482): ABHD2, ADAM15, ADAM17, ADCY10, ADCY3, ADCY5, ADCY6, ADGRV1, AGBL2, AGBL4, AGBL5, AGTPBP1, AHI1, AK7, AKAP14, AKAP4, ALG8, ALMS1, ANKMY2, ANKS6, ANXA1, ARHGAP35, ARL13B, ARL2BP, ARL3, ARL6, ARMC9, ARSG, ATP2B4, AURKA, B9D1, B9D2, BBIP1, BBOF1, BBS1, BBS10, BBS12, BBS2, BBS4, BBS5, BBS7, BBS9, C10orf90, C2CD3, CABCOCO1, CABS1, CABYR, CALM1, CALM2, CALM3, CATSPER1, CATSPER2, CATSPER3, CATSPER4, CATSPERD, CATSPERE, CATSPERZ, CC2D2A, CCDC13, CCDC181, CCDC28B, CCDC39, CCDC40, CCDC66, CCNO, CCP110, CCSAP, CCT2, CCT3, CCT4, CCT5, CCT8, CDH23, CDHR1, CDK10, CDK20, CELSR2, CENPF, CEP104, CEP120, CEP131, CEP162, CEP164, CEP19, CEP20, CEP250, CEP290, CEP295NL, CEP41, CEP55, CEP78, CEP83, CEP89, CEP97, CETN1, CFAP100, CFAP126, CFAP157, CFAP161, CFAP20, CFAP206, CFAP221, CFAP251, CFAP298, CFAP299, CFAP300, CFAP36, CFAP410, CFAP418, CFAP43, CFAP44, CFAP45, CFAP46, CFAP47, CFAP52, CFAP53, CFAP54, CFAP57, CFAP58, CFAP61, CFAP65, CFAP69, CFAP70, CFAP73, CFAP74, CFAP77, CFAP91, CFAP97, CFAP99, CFTR, CIB2, CILK1, CIMAP3, CPAP, CPLANE1, CPLANE2, CROCC, CSPP1, CUL3, CYS1, DAAM1, DAW1, DCDC2, DCDC2C, DCTN1, DDX59, DLD, DNAAF1, DNAAF11, DNAAF19, DNAAF2, DNAAF3, DNAAF4, DNAAF5, DNAAF6, DNAH1, DNAH10, DNAH11, DNAH12, DNAH14, DNAH17, DNAH2, DNAH3, DNAH5, DNAH6, DNAH7, DNAH8, DNAH9, DNAI1, DNAI2, DNAJB13, DNAL1, DNAL4, DRC1, DRC10, DRC11, DRC2, DRC3, DRC4, DRC5, DRC7, DRC8, DRC9, DYNC2H1, DYNC2I1, DYNC2I2, DYNC2LI1, DYNLT2B, DZIP1, DZIP1L, EFCAB7, EFCAB9, EGLN2, EHD1, EHD3, ELMOD3, ENKUR, ENTR1, EVC, EVC2, EXOC4, EXOC8, EYS, FAM161A, FAT4, FBF1, FBXL13, FHDC1, FLACC1, FOXJ1, FSCB, FUZ, GALNT11, GANAB, GAS2L2, GLI2, GLI3, GLIS2, GPR157, GPR161, GPR37L1, GRXCR1, HARS1, HYDIN, HYLS1, IFT122, IFT140, IFT172, IFT20, IFT22, IFT25, IFT27, IFT38, IFT43, IFT46, IFT52, IFT54, IFT56, IFT57, IFT70A, IFT74, IFT80, IFT81, IFT88, INPP5E, INTU, INVS, IQCB1, IQCE, IQUB, JHY, KATNB1, KATNIP, KIAA0586, KIAA0753, KIF14, KIF19, KIF24, KIF27, KIF3A, KIF7, KIFC1, LCA5, LRGUK, LRRC56, LRRK2, LYZL4, LYZL6, LZTFL1, MACIR, MAK, MAPK9, MAPKAP1, MAPKBP1, MCIDAS, MKKS, MKS1, MNS1, MROH2B, MTCL1, MXRA8, MYO1D, MYO7A, MYOC, NEK1, NEK2, NEK6, NEK8, NME8, NME9, NOTCH1, NOTO, NPHP1, NPHP3, NPHP4, NUBP1, NUBP2, OCRL, ODAD1, ODAD2, ODAD3, ODAD4, ODF2, OFD1, PACS1, PCARE, PCDH15, PCM1, PDC, PDE1C, PDE4C, PDE6D, PDZD7, PEX6, PIBF1, PKD1, PKD1L1, PKD2, PKD2L1, PKHD1, PMFBP1, POC1B, PPEF2, PRICKLE3, PRKACA, PRKCSH, PROM1, PROM2, PRPF3, PRPF31, PRPF4, PRPF6, PRPF8, PTPDC1, PTPN23, QRICH2, RAB10, RAB6A, RAB8A, RABL2A, RABL2B, RFX3, RHO, RICTOR, RILPL1, RILPL2, RO60, ROPN1, ROPN1B, ROPN1L, RP1, RP1L1, RP2, RPGR, RPGRIP1, RPGRIP1L, RPTOR, RSPH1, RSPH3, RSPH4A, RSPH9, RTTN, SAXO1, SCLT1, SCNN1A, SCNN1B, SCNN1G, SDCCAG8, SEC63, SEPTIN12, SEPTIN2, SEPTIN4, SEPTIN6, SEPTIN7, SLC25A31, SLC9B1, SLC9B2, SLC9C1, SMO, SNAP29, SNRNP200, SNTN, SORD, SPACA9, SPAG1, SPAG16, SPAG17, SPAG4, SPAG6, SPAST, SPATA6, SPATA7, SPEF1, SSX2IP, STARD10, STK36, STRC, SUFU, TAPT1, TAS2R4, TAS2R43, TAS2R46, TBC1D32, TBCCD1, TBX6, TCP1, TCP11, TCTN1, TCTN2, TCTN3, TEKT1, TEKT2, TEKT3, TEKT4, TEKT5, TMEM107, TMEM138, TMEM17, TMEM216, TMEM231, TMEM237, TMEM67, TOGARAM1, TOPORS, TPGS1, TPPP2, TRIM32, TRPV4, TSSK1B, TSSK4, TTBK2, TTC21B, TTC23, TTC8, TTLL11, TTLL3, TTLL4, TTLL5, TTLL6, TTLL7, TTLL8, TTLL9, TUBA1A, TUBA1B, TUBA1C, TUBA3C, TUBA3D, TUBA3E, TUBA4A, TUBA4B, TUBA8, TUBAL3, TUBB, TUBB1, TUBB2A, TUBB2B, TUBB3, TUBB4A, TUBB4B, TUBB6, TUBB8, TUBB8B, TUBG1, TULP1, TULP3, UBXN10, UMOD, UNC119B, USH1G, USH2A, VHL, WDPCP, WDR11, WDR19, WDR35, WDR62, WHRN, WTIP, XPNPEP2, XPNPEP3, ZMYND10, ZNF423
Column: 12931_2021_1665_MOESM1_ESM.docx-0-Gene_Symbol
Caption: Human cilia-associated genes (n = 447) and ciliopathy-associated genes (n = **1**)  Additional file 1. Additional figures and tables

Genes (69): ANKS6, ARL2BP, ATP2B4, B9D2, BBS4, BBS9, CABYR, CALM3, CATSPER1, CC2D2A, CCT8, CDHR1, CDK20, CEP164, CEP97, CILK1, CUL3, DAAM1, DNAH17, DNAH8, DNAL4, DRC10, DYNC2I2, DZIP1, EHD1, EHD3, FHDC1, GLI2, HARS1, IFT122, IFT140, INVS, IQCB1, IQCE, KATNIP, KIAA0753, KIFC1, LRRC56, MYO7A, MYOC, NEK6, NUBP2, PDE6D, PRPF3, PRPF8, PTPDC1, QRICH2, RFX3, RILPL1, SCNN1A, SPAG4, STARD10, SUFU, TAPT1, TCTN2, TEKT2, TMEM138, TMEM237, TTLL11, TTLL5, TTLL6, TUBA3D, TUBB3, TUBB4A, TUBB6, UNC119B, WDPCP, WDR11, XPNPEP3
Column: 12931_2021_1665_MOESM1_ESM.docx-1-Unnamed_0
Caption: Human cilia-associated genes (n = 447) and ciliopathy-associated genes (n = **1**)  Additional file 1. Additional figures and tables

Genes (159): ABHD2, ADAM15, ADAM17, ADCY3, ADCY6, AGTPBP1, ALMS1, ARHGAP35, ARL13B, ARL6, ARMC9, ARSG, ATP2B4, B9D2, BBS7, BBS9, C2CD3, CALM1, CALM3, CATSPER1, CC2D2A, CCDC28B, CCT3, CCT4, CDH23, CDK10, CELSR2, CEP104, CEP20, CEP250, CEP290, CEP78, CEP89, CEP97, CFAP418, CFTR, CILK1, CPAP, CPLANE1, CUL3, CYS1, DAAM1, DCTN1, DDX59, DNAH14, DNAL1, DNAL4, DYNC2H1, DYNC2I1, DYNC2I2, DYNLT2B, DZIP1, EGLN2, ELMOD3, EVC, EVC2, EXOC4, EXOC8, FAT4, FUZ, GALNT11, GANAB, GLI2, GLI3, GLIS2, GPR157, GPR161, HARS1, HYDIN, HYLS1, IFT25, IFT27, IFT43, IFT52, IFT54, IFT56, INPP5E, INVS, KATNIP, KIAA0586, KIF27, KIF3A, LCA5, LRRK2, MAK, MAPKAP1, MYO1D, NEK1, NEK6, NEK8, NUBP2, OCRL, ODF2, PACS1, PCM1, PDE1C, PDE6D, PDZD7, PEX6, PIBF1, PKD1L1, PKD2, PMFBP1, PRKACA, PRKCSH, PRPF31, PRPF4, PRPF6, PRPF8, PTPDC1, QRICH2, RAB10, RFX3, RP2, RPGR, RPGRIP1L, RPTOR, RSPH3, RTTN, SCLT1, SEC63, SLC9B2, SNAP29, SNRNP200, SPATA7, STARD10, SUFU, TBCCD1, TBX6, TCTN3, TMEM138, TMEM216, TOPORS, TRIM32, TSSK4, TTBK2, TTC21B, TTC23, TTLL11, TTLL3, TTLL4, TTLL5, TTLL7, TUBA1A, TUBA1B, TUBA1C, TUBA3D, TUBA4A, TUBA8, TUBG1, UNC119B, VHL, WDPCP, WDR11, WDR19, WDR62, WTIP, XPNPEP3, ZNF423
Column: 12931_2021_1665_MOESM1_ESM.docx-2-Unnamed_0
Caption: Human cilia-associated genes (n = 447) and ciliopathy-associated genes (n = **1**)  Additional file 1. Additional figures and tables

Genes (95): ADAM15, ADCY5, ALG8, ALMS1, ARL13B, ARL2BP, ARSG, BBS10, BBS7, BBS9, CALM3, CATSPER2, CCDC66, CCT2, CCT3, CCT4, CCT5, CCT8, CDK10, CEP164, CEP78, CFTR, CPAP, DLD, DNAAF4, DNAL1, DRC8, DZIP1, EVC, EXOC8, FAM161A, GALNT11, GLI2, GLI3, HYLS1, IFT122, IFT20, IFT52, IFT74, IQCB1, KIAA0586, KIAA0753, KIF27, KIF3A, KIF7, LZTFL1, MAPK9, MXRA8, MYO1D, MYO7A, NEK1, NEK6, NPHP3, NUBP2, OCRL, ODF2, OFD1, PACS1, PDE4C, PDE6D, PKD2, PKD2L1, PRPF3, PRPF31, PRPF4, PRPF8, PTPDC1, RAB8A, RICTOR, RILPL1, RPGR, RTTN, SDCCAG8, SNRNP200, SPAG16, SPAG4, SPATA7, TAPT1, TCP1, TCTN3, TMEM107, TMEM138, TMEM216, TRIM32, TTC8, TUBA1A, TUBA1B, TUBA3E, TUBA4A, TUBB, TUBB2A, TUBB6, VHL, XPNPEP2, ZNF423
Column: 12931_2021_1665_MOESM1_ESM.docx-3-Unnamed_0
Caption: Human cilia-associated genes (n = 447) and ciliopathy-associated genes (n = **1**)  Additional file 1. Additional figures and tables

Genes (66): AGBL2, AK7, ARL6, ARMC9, BBOF1, BBS7, CATSPERD, CCDC181, CCP110, CEP78, CFAP126, CFAP157, CFAP206, CFAP298, CFAP43, CFAP52, CFAP53, CFAP61, CFAP69, CFAP70, CFAP73, CFAP77, CFAP91, CIMAP3, CSPP1, DNAH10, DNAH11, DNAH12, DNAH2, DNAH3, DNAH5, DNAH6, DNAH7, DNAI2, DRC1, DRC11, DRC2, DRC3, DRC7, DRC9, DZIP1L, FOXJ1, IFT172, IFT22, IFT54, IFT74, IFT88, IQUB, KIF24, LZTFL1, MAPK9, NEK6, OFD1, PRPF4, RP1, SNTN, SPAG17, TCTN1, TEKT2, TMEM107, TMEM231, TTLL6, TULP3, WDPCP, WDR62, ZMYND10
Column: 12931_2021_1665_MOESM1_ESM.docx-4-Unnamed_0
Caption: Human cilia-associated genes (n = 447) and ciliopathy-associated genes (n = **1**)  Additional file 1. Additional figures and tables

Genes (40): ABHD2, AGBL5, AKAP14, AKAP4, ANKMY2, ANXA1, CABYR, CATSPER3, CCDC28B, CCT4, CCT5, DCTN1, DNAAF6, DNAI2, DRC10, DYNC2I2, DYNLT2B, EHD1, IFT20, KATNB1, KIAA0586, LRGUK, LYZL4, MAPKAP1, NEK6, ODAD3, PROM2, RAB10, RILPL2, ROPN1L, RSPH9, SCNN1A, SNAP29, TMEM216, TUBB, TUBB2A, TUBB4B, TUBB6, TUBG1, ZMYND10
Column: 12931_2021_1665_MOESM1_ESM.docx-5-Unnamed_0
Caption: Human cilia-associated genes (n = 447) and ciliopathy-associated genes (n = **1**)  Additional file 1. Additional figures and tables

Genes (51): ADAM15, ADCY6, AK7, ANKMY2, ANKS6, BBS10, BBS12, BBS2, BBS4, BBS7, CCDC39, CCNO, CFAP418, CIB2, CUL3, DCDC2, DNAAF11, DRC8, DYNC2I2, EFCAB7, EXOC4, GPR157, GPR161, IFT56, KIF14, KIF3A, LRRC56, MACIR, MAPK9, MAPKBP1, ODAD2, ODAD4, PACS1, PROM1, PROM2, QRICH2, SDCCAG8, SPAG6, TAPT1, TCTN1, TCTN2, TCTN3, TEKT1, TEKT3, TMEM107, TMEM138, TMEM67, TTC23, TTC8, WDR19, WDR35
Column: 12931_2021_1665_MOESM1_ESM.docx-6-Unnamed_0
Caption: Human cilia-associated genes (n = 447) and ciliopathy-associated genes (n = **1**)  Additional file 1. Additional figures and tables

Genes (20): ADAM15, ADCY6, ARL13B, ARSG, BBS4, CALM3, CCDC181, CDK10, CILK1, DCDC2, DRC1, DRC8, EHD3, ODAD1, ODAD2, PKD2, PROM2, STK36, TTC23, UBXN10
Column: 12931_2021_1665_MOESM1_ESM.docx-7-Unnamed_0
Caption: Human cilia-associated genes (n = 447) and ciliopathy-associated genes (n = **1**)  Additional file 1. Additional figures and tables

Genes (14): BBS7, BBS9, CALM3, CEP78, DZIP1, GLI2, NEK6, NUBP2, PDE6D, PRPF4, PRPF8, PTPDC1, TMEM138, WDPCP
Column: 12931_2021_Article_1665.nxml--Genes_Ids
Caption: Considering the 4 datasets obtained from whole-lung tissues, 7**1**  List of the main commonly deregulated cilia/ciliopathy-associated genes (n = 24) in COPD patientsWhole lungBBS7BBS9CALM3CEP78DZIP1GLI2NEK6NUBP2PDE6DPRPF4PRPF8PTPDC1TMEM138WDPCP

Paper: PMC7912836
